Gene lists read by software from the paper's tables and supplementary files (Rummagene). Names were converted to human gene symbols, whatever the organism studied; row order is not kept.

Genes (655): ABCA1, ABCB1, ABCC1, ABCC9, ABCF1, ACE, ACO1, ADAM17, ADAP1, ADCY2, ADCY6, ADCY8, ADD1, ADD2, ADRB1, ADRB2, AFAP1, AGTR2, AHR, AHSG, AICDA, AIP, AKAP12, AKAP13, AKAP9, AMPH, ANP32A, ANP32B, ANXA1, ANXA2, APLP1, APLP2, APOBEC3G, APOE, APPL1, AQP1, AQP2, AQP4, AQP5, AR, ARC, ARFGEF1, ARHGAP17, ARHGAP24, ARHGAP35, ARHGEF2, ARHGEF6, ARHGEF7, ARL13B, ARNT, ARPP19, ARPP21, ARRB2, ASCL1, ASIC3, ATP1A1, ATP4A, ATP5F1C, ATP5IF1, ATP6V1A, ATR, ATXN1, ATXN3, AVPR2, BAD, BCL2, BDKRB2, BEST1, BIK, BLVRA, BMAL1, BMI1, BRCA1, BRF1, BRMS1, BRSK2, C1R, CA9, CABS1, CACNA1B, CACNA1C, CACNA1D, CACNA1H, CACNA1S, CACNB1, CACNB2, CAD, CADPS, CAMKK1, CAPN2, CAPZA1, CARD9, CASK, CASP2, CASP9, CAV1, CAV2, CBX1, CBX3, CCND1, CCNH, CD226, CD36, CD3G, CD4, CD44, CD5, CD6, CDC25B, CDC25C, CDC27, CDC34, CDC37, CDH1, CDK1, CDK16, CDKN2D, CEBPB, CEBPD, CERS4, CERS5, CERS6, CETN1, CETN2, CFLAR, CFTR, CHCHD3, CHKB, CIITA, CLTB, COL17A1, CPEB3, CPLX1, CPLX2, CREB1, CREM, CRYBB2, CSF2RB, CSK, CSNK2A1, CSNK2B, CSPG4, CTCF, CTDP1, CTNNA1, CTNNB1, CTNND1, CTPS1, CUL5, CUX1, CYBA, CYP17A1, CYP1A1, CYP2B6, CYP3A4, DAB2, DACT1, DAP3, DAXX, DDB1, DDHD1, DDI2, DDIT3, DES, DLC1, DLG1, DLX3, DMBT1, DMTN, DNAJB2, DNAJC1, DNAJC5, DOCK8, DOK7, DTNB, DUOX1, DYNLRB1, DZIP1, EEF1D, EGFR, EGLN2, EHMT2, EIF3J, EIF5, EIF6, EMD, EP300, ERBB2, ERCC3, ERN1, ESR1, ETV1, ETV5, EWSR1, EXOSC9, F2RL3, F3, FAF1, FBXW7, FCER1G, FGA, FGF14, FHIP2B, FLNA, FMR1, FRAT1, FSCN1, FURIN, FXYD1, G3BP1, GABBR2, GABRB1, GADD45GIP1, GAP43, GATA3, GATA4, GFAP, GFPT2, GGA1, GJA1, GJA8, GJD2, GLI1, GLI3, GLRB, GMFB, GNMT, GPKOW, GPLD1, GPR15, GPSM2, GRIN1, GRIN2B, GRIN2C, GRK1, GRK2, GRK7, GSK3A, GSK3B, GSTA4, GSTP1, GUCY2C, GYS1, H1-1, H1-4, H2BC21, H3-3A, HABP4, HCN4, HDAC1, HDAC2, HDAC3, HDAC5, HDAC6, HDAC8, HES6, HEXIM1, HHEX, HIF1A, HLA-A, HMGA1, HMGA2, HMGN1, HOXA9, HOXB6, HOXB7, HRH1, HSF1, HSP90AA1, HSP90AB1, HSPA1A, HSPB8, HSPH1, IFI16, IGF2R, IGFBP1, IGFBP3, IKBKB, IL16, IL2RA, ILK, IMMT, INPP5D, INSR, IP6K2, IQGAP1, IQGAP2, IRS1, IRS2, ITCH, ITGA4, ITGB1, ITGB2, ITGB4, ITPKA, ITPR1, ITPR2, JPH2, KCNE3, KCNH2, KCNJ1, KCNJ12, KCNJ13, KCNJ2, KCNJ3, KCNJ4, KCNJ5, KCNJ8, KCNK18, KCNK3, KCNK9, KCNMA1, KCNN2, KCNN4, KCNQ1, KDELR1, KDM1A, KDM3A, KIF3A, KIR3DL1, KLHL3, KRT20, KSR1, L1CAM, LASP1, LDLR, LEF1, LIG1, LIPE, LRP1, LRP6, LRRK2, M6PR, MAP1LC3A, MAP2, MAP4, MAPK1, MAPK9, MAPKAPK5, MARCKS, MARK3, MAX, MAZ, MBD4, MBP, MC4R, MCM2, MDC1, MDM2, MECOM, MEF2A, MEF2C, MEF2D, MKLN1, MME, MMP2, MRE11, MRTO4, MUSK, MYBPC3, MYH10, MYH2, MYH9, MYL9, MYLK, MYOG, NAXE, NCAPG, NCAPH, NCF1, NCOA3, NCOR1, NCOR2, NDE1, NDRG1, NDUFS4, NEDD4L, NEFL, NETO2, NFATC1, NFE2L1, NHERF1, NKX2-1, NKX2-5, NKX3-1, NLGN4X, NLRP3, NMNAT1, NOLC1, NOS3, NOXA1, NPHP1, NPHS1, NR1I2, NR1I3, NR2C1, NR2F6, NR5A2, NRGN, NUCLEOLIN, OAZ2, OPRD1, OTUB1, PACS1, PACSIN1, PAH, PAK1, PAX3, PAX7, PCDHGA3, PDC, PDCD5, PDE11A, PDE3A, PDE3B, PDE4A, PDE4B, PDE5A, PDIA6, PDLIM2, PDLIM4, PDX1, PDZK1, PEA15, PEBP1, PER2, PFKFB1, PFKFB2, PFKFB3, PFKL, PFKM, PFKP, PHOX2A, PIAS1, PICK1, PIK3R1, PIN1, PIN4, PIP4K2A, PIP5K1B, PITPNB, PJA2, PKD1, PKD2, PLCB1, PLCB3, PLCD1, PLCG1, PLD1, PLD2, PLEK, PML, PODXL, POLD3, POLR2F, PPARA, PPM1B, PPP1CA, PPP1R12A, PPP1R14A, PPP1R14B, PPP1R14C, PPP1R16B, PPP1R1A, PPP1R1B, PPP1R1C, PPP1R2, PPP1R3A, PPP1R8, PPP2R5A, PPP2R5D, PREX1, PRKACA, PRKCE, PRKD1, PRKD2, PRKD3, PRKG1, PRPF3, PSEN2, PSMA3, PSMC5, PSMD11, PTEN, PTGIR, PTPN1, PTPN12, PTPN5, PTPN6, PTPRA, RAD1, RAD51, RAD9A, RAF1, RALB, RALBP1, RANGAP1, RAP1A, RAP1B, RAP1GAP, RARA, RASD1, RASGRF1, RASGRP2, RFC1, RGS10, RGS13, RGS14, RGS18, RGS19, RGS4, RGS7, RHOA, RIGI, RNF7, RNPS1, ROBO3, RORA, RP1, RPS19, RPS5, RPS6KA4, RPS6KA5, RRAD, RXRA, RYR1, RYR2, S100B, SAT1, SCN2A, SDC1, SDC4, SEC14L2, SERPINF1, SGK1, SHOX, SIK2, SIRT1, SLBP, SLC12A5, SLC18A2, SLC1A1, SLC22A1, SLC28A2, SLC29A1, SLC38A3, SLC3A2, SLC4A4, SLC6A12, SLC6A3, SLC6A4, SLC6A6, SLC8A1, SLC8B1, SLC9A3, SLC9A5, SLITRK1, SMC3, SMTNL1, SNAP25, SNAPIN, SNCA, SOX9, SPHK1, SPTAN1, SPTBN1, SRF, SRI, SRPK1, SRSF1, SRSF2, SSB, SSRP1, SSTR2, STAR, STARD10, STAT1, STC2, STIP1, STK24, STK26, STMN1, STMN2, STX1A, STX1B, STXBP1, STXBP5, SUFU, SUN1, SUN2, SYNE1, SYT12, TACSTD2, TAGLN, TAGLN2, TAL1, TARDBP, TBXA2R, TDG, TELO2, TERF1, TFAM, TFPI, TGFBR1, TGM2, TH, THOP1, TLE1, TNFAIP1, TNNI3, TNNT2, TOP1, TOP2A, TPH1, TPH2, TPPP, TPR, TRAF2, TRHR, TRIM24, TRPA1, TRPC3, TRPC6, TRPM4, TRPM8, TRPV1, TRPV4, TRPV5, TRPV6, TSPY1, TTI1, TUBA1C, TUBB3, TWIST1, TXN, TYMS, UBE2R2, UHRF1, UIMC1, ULK2, USP20, USP7, VASP, VAX2, VDR, VHL, VTN, WAS, WASF2, WASL, WEE2, WT1, XRCC1, XRCC4, YY1
Column: pone.0242030.s007.xlsx-Table_S4_human_STK_substrates-SUBSTRATE
Caption: of the human kinases PKACA, PKCA, and CK2A1, respectively. The data are included as **S4 Table**  Information about substrates of human Ser/Thr kinases for case study 2.(XLSX)  Click here for additional data file

Genes (678): AANAT, ABCA1, ABCB1, ABCC1, ABCF1, ACE, ACO1, ADAM17, ADAP1, ADD1, ADD2, ADRB1, ADRB2, AFAP1, AHR, AHSG, AICDA, AIP, AKAP12, AKAP13, AKAP9, AKT1, ALOX5, AMPH, ANP32A, ANP32B, ANXA1, ANXA2, ANXA5, APLP2, APOBEC3G, APOE, APPL1, AQP1, AQP2, AQP4, AQP5, AR, ARFGEF1, ARHGAP17, ARHGAP35, ARHGDIA, ARHGDIB, ARHGEF6, ARNT, ARPP21, ARRB2, ASIC1, ATF1, ATF2, ATP1A1, ATP4A, ATP5F1C, ATP5IF1, ATR, ATXN1, ATXN3, AURKA, AVPR2, BAD, BCAM, BCL11B, BCL2, BDKRB2, BEST1, BIK, BIRC5, BLVRA, BMI1, BNC1, BRCA1, BRMS1, BRSK2, C1R, C5AR1, CA9, CACNA1H, CACNA1S, CACNB1, CAD, CALD1, CALM3, CALU, CAMKK1, CAPN2, CAPZA1, CARD9, CASP2, CASP9, CASQ1, CASQ2, CASR, CAV1, CAV2, CBX1, CBX3, CCND1, CCNH, CD226, CD36, CD3G, CD4, CD44, CD5, CD6, CDC25B, CDC25C, CDC27, CDC34, CDC37, CDH1, CDK1, CDK16, CDKN1A, CDKN1B, CDKN2A, CDKN2D, CEBPB, CEBPD, CERS4, CERS5, CERS6, CETN1, CETN2, CFL1, CFLAR, CFTR, CHAT, CHCHD3, CHKB, CHRNG, CIITA, CLDN3, CLDN4, CLDN7, CLIP1, CLNS1A, CLTB, CNN1, COL17A1, CORO1B, CORO1C, CPLX1, CPLX2, CREB1, CRHR1, CRYBB2, CSK, CSNK1A1, CSNK2A1, CSNK2B, CTCF, CTDP1, CTNNA1, CTNNB1, CTNND1, CTPS1, CUL5, CUX1, CYBA, CYP17A1, CYP3A4, CYTH2, DACT1, DAP3, DAXX, DDB1, DDHD1, DDI2, DDIT3, DES, DLG1, DLX3, DMTN, DNAJB2, DNAJC5, DNM1, DNM1L, DOCK8, DPF3, DSP, DTNB, DUOX1, DYNLRB1, ECD, EEF1B2, EEF1D, EGFR, EGLN2, EHMT2, EIF2B5, EIF2S2, EIF2S3, EIF3J, EIF4EBP1, EIF4G1, EIF5, EIF6, ELAVL1, EMD, EP300, ERBB2, ERCC3, ESPL1, ESR1, ETV1, ETV5, EWSR1, EXOSC9, EZR, F11R, F3, F5, FAF1, FBXW7, FCER1G, FDX1, FGA, FGF14, FHIP2B, FLNA, FMNL2, FMR1, FOSB, FRAT1, FSCN1, FURIN, FXYD1, FYN, G3BP1, GAD1, GADD45GIP1, GAP43, GATA3, GATA4, GFAP, GFPT1, GGA1, GJA8, GLI1, GLI3, GMFB, GMNN, GNA13, GNAZ, GPI, GPKOW, GPLD1, GPR15, GPSM2, GRIA1, GRIK2, GRK1, GRK2, GRK7, GSK3A, GSK3B, GSTA4, GSTP1, GUCY2C, GYS1, H1-4, H2BC3, H3-3A, H3C1, HABP4, HCLS1, HDAC1, HDAC2, HDAC3, HDAC5, HDAC6, HDAC8, HES6, HEXIM1, HHEX, HIF1A, HLA-A, HMGN1, HNRNPA1, HNRNPC, HNRNPD, HOXB7, HRH1, HSF1, HSP90AA1, HSP90AB1, HSPA1B, HSPB1, HSPB6, HSPB8, IBSP, IFI16, IGF2R, IGFBP1, IGFBP3, IKBKB, IL16, IL2RA, ILK, IMMT, INSR, IP6K2, IQGAP1, IQGAP2, ITGA4, ITGB1, ITGB2, ITGB4, JPH2, JUN, KCNA1, KCNA4, KCNA5, KCNAB2, KCNC4, KCND2, KCNE3, KCNH2, KCNJ1, KCNJ13, KCNJ2, KCNJ3, KCNJ4, KCNJ5, KCNK3, KCNK9, KCNMA1, KCNN2, KCNN4, KCNQ1, KDELR1, KDM1A, KDM3A, KIR3DL1, KIT, KLHL3, KRAS, KRT20, KSR1, L1CAM, LASP1, LCK, LCP1, LDLR, LEF1, LIG1, LIPE, LRP1, LRP6, LRRK2, MAP1LC3A, MAP2, MAP4, MAPK1, MAPK9, MAPKAPK5, MAPRE2, MAPT, MARCKS, MARK3, MAX, MAZ, MBD4, MBP, MC4R, MCM2, MCOLN1, MDC1, MDM2, MECOM, MEF2A, MET, MLXIPL, MME, MMP2, MPZ, MRE11, MRTO4, MSN, MYB, MYBL1, MYBL2, MYBPC3, MYC, MYCN, MYF5, MYH10, MYH2, MYH9, MYL12B, MYL9, MYLK, MYOM2, NCAPG, NCAPH, NCF1, NCF4, NCOA2, NCOA3, NCOR1, NCOR2, NDE1, NDRG1, NDUFS4, NEDD4L, NEFL, NF1, NF2, NFATC1, NFKB1, NFKBIA, NFKBIB, NHERF1, NKX3-1, NLGN4X, NLRP3, NMNAT1, NOL3, NOS3, NOTCH1, NOX5, NOXA1, NOXO1, NPHP1, NPHS1, NPR1, NR1H3, NR1H4, NR1I2, NR1I3, NR2F6, NR4A1, NR5A2, NRGN, OCLN, OTUB1, PA2G4, PACS1, PAH, PAK1, PAWR, PAX3, PDCD5, PDCL, PDE10A, PDE11A, PDE3A, PDE3B, PDE4A, PDE4B, PDE4C, PDE4D, PDE5A, PDIA6, PEBP1, PFKFB2, PFKFB3, PFKM, PFKP, PFN1, PGR, PHOX2A, PIAS1, PIK3R1, PIN1, PIN4, PIP4K2A, PJA2, PKD1, PKD2, PLAU, PLCB1, PLCB3, PLCG1, PLD1, PLD2, PLEC, PLEK, PLN, PML, POLD3, POU3F2, POU5F1, PPARA, PPM1B, PPP1CA, PPP1R12A, PPP1R14A, PPP1R14B, PPP1R14C, PPP1R16B, PPP1R1A, PPP1R1B, PPP1R1C, PPP1R2, PPP1R3A, PPP1R8, PPP1R9A, PPP2R5A, PPP2R5D, PREX1, PRKAA1, PRKACA, PRKAR2B, PRKCE, PRKD1, PRKD2, PRKD3, PRKG1, PRPF3, PSEN2, PSMC5, PSMD11, PTBP1, PTEN, PTGES3, PTGIR, PTK2, PTPN1, PTPN11, PTPN12, PTPN6, PTPN7, RAD1, RAD51, RAD9A, RAF1, RALB, RALBP1, RANGAP1, RAP1A, RAP1B, RAP1GAP, RARA, RASGRF1, RASGRP2, RASSF1, RB1, RCAN1, RELA, RET, RGS10, RGS13, RGS18, RGS19, RGS4, RGS7, RHOA, RIGI, RNF7, RNPS1, ROBO3, RORA, RPS19, RPS6KA4, RPS6KA5, RPS6KB2, RRAD, RRN3, RXRA, RYR2, S100B, SAT1, SEC14L2, SERPINF1, SET, SGK1, SH2B1, SHOX, SIK2, SIRT1, SLBP, SLC18A2, SLC3A2, SLC4A4, SLC6A12, SLC6A3, SLC6A4, SLC6A6, SLC8B1, SLC9A3, SLC9A5, SLITRK1, SMC3, SNAI1, SNAP25, SNAPIN, SNCA, SOX9, SPN, SPTBN1, SRC, SREBF1, SRF, SRPK1, SRSF1, SRSF2, SSB, SSRP1, STARD10, STAT1, STC2, STK24, STK26, STK38, STMN1, STX1A, SUFU, SUN1, SUN2, TACSTD2, TAGLN, TAGLN2, TAL1, TARDBP, TBXA2R, TELO2, TERF1, TFAM, TFAP2A, TFPI, TFRC, TGFBR1, TGM2, TH, THOC5, TLE1, TNFAIP1, TNNI3, TNNT2, TOP1, TOP2A, TP53, TP73, TPH2, TPPP, TPR, TRPA1, TRPC3, TRPM4, TRPM8, TRPV1, TRPV4, TRPV5, TRPV6, TSPY1, TTI1, TTN, TUBA1C, TUBB3, TWIST1, TXN, TYMS, UBE2R2, UBE3A, UHRF1, UIMC1, ULK2, URI1, USO1, USP20, USP7, VASP, VCL, VDR, VHL, VIM, VTN, WAS, WASF2, WEE1, WT1, XRCC1, XRCC4, YWHAZ, YY1, ZFP36L1
Column: pone.0242030.s007.xlsx-Table_S4_human_STK_substrates-SUB_GENE

Paper: PMC7647101
